Gene lists read by software from the paper's tables and supplementary files (Rummagene). Names were converted to human gene symbols, whatever the organism studied; row order is not kept.

Genes (33): ACKR1, CAV1, CCL4, CDH13, CDH5, CETP, COL13A1, CRHBP, CX3CR1, CXCL10, EVA1C, FGFBP2, GNG11, GNLY, HLA-DRB3, ICAM2, KLF4, KLRF1, MEOX1, MYBL1, PALMD, PECAM1, PGM5, PLA1A, PLAT, RAMP3, SELE, SOST, SOX7, TEK, TM4SF18, TRD, VWF
Column: main.nxml--Unnamed_0
Caption: Seventeen transcripts demonstrated increased expression in the AbMR group compared with C4d− WER biopsies (**Table 2**)  Comparison of AbMR-associated transcripts in C4d− WER and AbMR biopsiesGNLYFGFBP2CCL4SH2D1bCXCL10KLRF1TRDHLA-DRB3DARCMYBL1PLA1AICAM2PECAM1KLF4SELECX3CR1TM4SF18COL13A1SOSTCDH5RAMP3CDH13GNG11VWFEVA1CPLATCAV1CRHBPPGM5MEOX1SOX7CETPAPOBECPALMDTEK

Paper: PMC6308373
